Source: Rummagene, which extracts columns of genes from supplementary tables. Genes are given as human symbols even where the study used another organism, and not in the table's order.

Genes (330): DTD1 MXRA8 PEX1 TENT5B ZBED8L MRPS30 MGAT4A KIF15 ANGPTL2 CAMK2N1 COLGALT2 CREG1 STK17A ZNF14 ZG16B NF1 STK32A ZNF345 BCAM ZNF548 MYBPC1 CAPN1 TNIK F13A1 TTC14 PLCB1 PTPN22 LRRC8E SFPQ ABCA1 AOX1 LUC7L3 FMNL2 APOD ACAT2 CCND2 ENPP4 CFL2 PHF8 PIAS3 PDIA6 EBP LHFPL6 DENND2D CPNE2 EHF ADSS1 L1CAM GAS7 TEX12 COLGALT1 IL1B PXDN ADAMTSL1 RALBP1 SACK1B RRP1B VEGFB POC5 PSD3 MAD2L1 PDE7A GNAI3 BTF3L4 ETNK1 NMRK1 ZNF564 FHDC1 AGR2 HMGCR LBP GMFG CAMK1D ZNF649 CLMN FDPS CIP2A ST3GAL1 PARM1 SLC71A1 SPANXB1 MYO5C CREBZF ATOSA ARSG CENPF ATP6V0A4 RPS6KA2 CP SLC13A3 ZNF589 MRPS25 SLC22A3 ZNF844 SLC39A13 ACSS2 MUC5B VIPR1 BICD1 SZT2 AREG TBCK TACC2 NEDD4L PCDH7 CLNS1A SUSD2 OR5P2 SOD2 ANKFN1 XPC LFNG VAMP1 MARCHF3 PHF6 RAB20 HSD11B1 KRTAP10-1 SFN C6orf141 INTS6L ZNF618 DYM TIMP3 SPATA31D3 SEC24D GCH1 PREPL RABL3 SOX4 PCF11 MAP3K12 PLAAT3 PPM1K CA13 ZNF460 ISG20L2 AGAP6 SIPA1L2 WDR19 ZNF83 LXN HMGB3 NAV3 PLAG1 STK38L SAMD9 EPHA2 HERPUD1 RGS4 SERINC2 ZNF780B OTULINL SEPTIN10 SLC50A1 TAS2R50 PTEN PABPC1L ACOT2 CCDC167 SYNJ2 POLG2 CPNE8 PLAT CATSPERT GJB2 EYA1 LMAN1 RASSF9 ZNF254 TP53 RAC2 TIA1 FAM217B PEG10 NEBL HSD17B2 TTLL11 CD96 ME3 TOM1L1 ELAPOR2 ZNF891 TMEM170B ODAPH TMEM163 PLXND1 TNIP1 ARHGEF6 PDIA4 TPH1 MYO1F IL7R DNAAF11 ALG13 S100PBP RTCA PRKCD NBEA CCN3 EPCAM TSPAN13 SLC39A14 ROBO1 OSBPL10 CEACAM19 EML2 HMGN1 DORIP1 SEL1L3 MPP1 CRACR2A ZNF808 NEK9 TAS2R19 ZIC2 GPRC5B TM2D3 NOSTRIN PELI2 CPVL ADAMTS12 ZNF544 SSH3 TMEM120A ATP8A1 C1orf53 AQP3 DNAH2 ANXA3 DRAM2 BAMBI MYLIP PRSS23 PRPF39 MAP3K14 ITSN2 SERPINE1 CST9L GJA1 SLCO1B3 NCAPG CNPY2 FGD6 MBD2 ZNF554 NRP1 GDF11 SLC7A11 HMSD CALB2 USB1 CRIP2 COL6A1 SAT1 CES4A HLA-C NMI DIXDC1 BAHCC1 TRIM52 RAVER2 ZNF195 ZNF566 CACHD1 KRT81 NCAPG2 ITGA10 UBE2G2 DMBT1 RNPC3 CCND1 TMEM154 PGGT1B VKORC1 KLHL24 FAM133A SLFN12 STAC BTBD8 MYO1B TC2N HDAC9 CFAP44 NTN4 PAM SRSF7 FMO4 TAMM41 CELF2 CCNT1 SPAG11B FAH FHIP1A RGS10 MMP1 TTC9 MVD HNRNPA1 HNRNPH1 PPP1R3E DOC2A MIPOL1 ERICH2 ZNF394 STYK1 FOXP2 MAN1A1 HS2ST1 WDR4 NTAQ1 TTC7B HAUS1 MAGOHB UBE2N CTNNAL1 CYP2B6 ZNF35 NEK4 MAGEH1 CMKLR2 TGFBI PTTG2 MYH10 RECK UAP1 PDE9A NFKBIZ PRR16 TIPE3
Column: mmc2.xlsx-DE_pval_0_05_logFC_cutoff_0_6-Name
Caption: (4T1) (Qadir et al., 2021) TNBC cells. Interestingly, the loss of CD95 in human (**Table S1**)  Table S1. Gene differently expressed between CD95 k.o. and wild-type MDA-MB-231 cells, related to Figure 1Genes shown with p < 0.05, logFC cutoff 0.6

Genes (196): ATG13 OTUD6B CPSF3 TSNAX UBC VEZT DTNBP1 NSMCE3 CDR2 MYL6 LSM12 ATG4B STT3B PELO STC2 PEX5 UBXN6 EIF3H PCNA POLR2E RINT1 LTAP1 CYB5B CFAP36 ASF1B COMMD7 NUP93 ARPC4-TTLL3 TTC12 TERF2IP LPCAT1 ADD1 IDI1 PRKCD BNIP2 C1orf198 DPM1 CACYBP PPP1R15B SKP1 PTGES3 TMF1 MTMR14 TFIP11 ZNG1B RBBP4 EXOSC6 DNAJC7 CENPK ECD RETSAT POLR2C KCTD5 FAIM RNASEH2A EPHX1 PNMA1 TMEM109 CYB5A MAEA PPM1G DNAJC16 KPNB1 MTFR1L CLNS1A HSPA14 RPA3 UFL1 POP7 PWP1 PSMA5 UBXN2B COPB2 SMARCB1 ESYT1 VKORC1L1 DHFR PGRMC1 RELA NDUFB10 CETN2 MAGEB2 DDRGK1 ENTR1 DESI1 RPL10 SAMD1 PEX19 MKRN2 ATP6V1C1 ACSL3 LRRC59 HBS1L HAUS1 CEP43 PALS1 SEC61B CHP1 TRMT112 ERP44 MAPRE1 PDCD2 CUEDC2 SSU72 CCS AIP FAS IFFO2 KPNA1 UBXN8 GTF2E1 ANKHD1 IFT57 IPO7 ARL2BP NUP62 CREBZF CSNK1A1 TRAFD1 OTUB1 BAG2 KPNA3 TRIM26 CAPZA1 KPNA6 LBR E2F3 PTTG1 SRPRA C1QBP STRN3 EIF3K LTV1 SNX1 COMMD9 SEC63 RNH1 COPG1 DHRS13 CERS2 CFL1 ASF1A EIF4A1 STX17 NSMCE1 ACBD6 KPNA2 EIF5A SOAT1 ANKZF1 TPT1 TP53 CASP8 XBP1 PTGES3L-AARSD1 EIF3I YY1 R3HCC1L RAB35 WASHC2C CDC34 TYW1 PBXIP1 KIFBP ERCC6L GRWD1 USP5 SND1 ZPR1 IMPACT UBXN1 CCDC97 GINS3 COMMD3 ANXA5 GET3 CREB3L2 LPCAT2 MYL12A CALCOCO1 NCS1 IPO5 NPM3 PJA1 SARAF NAP1L1 HAUS8 BICD2 EIF2AK2 SSRP1 NDUFA8 LRRC57 ESYT2 DNAJB11 POMP CYP20A1
Column: mmc6.xlsx-Data_Set-split_after
Caption: CD95 construct were caspase-8 and CD95 validating the method to characterize the CD95 interactome (**Table S5**)  Table S5. Proteomic analysis of BioID, related to Figure 2Biotin-labeled proteins were pulled down in HEK/293T cells transfected with WT (CD95(WT)-BirA) or Mut2 corresponding to either a CD95-BirA construct devoid of its intracellular region (CD95(1–175)-BirA) or the CD95 transmembrane domain fused to BirA (TM-BirA)). Protein complexes were analyzed by MS/MS. The proteins enriched in CD95(WT)-BirA HEK/293T cells are depicted with the WT/mut2 and WT/BirA ratios

Genes (8): CSF1 IL1B CXCL2 CXCL1 CSF2 GAPDH HPRT1 IL1A
Column: mmc7.xlsx-Feuil1-Unnamed_0
Caption: Complete description of primers in **Table S6**  Table S6. QPCR-primer sets, related to STAR Methods

Genes (148): GLMN CXCL1 SOD3 NBEAL1 CCBE1 CYP1B1 CCN3 STC1 TTC7B NIPAL2 ZCCHC2 GALNT3 ABTB2 SLC37A1 PAN2 SLC50A1 SPINT1 OGFRL1 NFKBIZ COL6A1 RPSA KLF6 LAMB3 NBEA RPS6KA2 ISG15 CSF2 PROCR ITSN2 DRAM2 ANXA3 PIK3R1 MET PARP12 RAB20 ALCAM GBP3 CREG1 FGD6 CX3CL1 LGALS9 RAC3 BMAL2 NES RIPK2 SLC20A1 SLC39A10 CSF1 HIVEP1 MANSC1 GJB3 LPAR1 SEMA6B PIGN DFFA TDRD7 PPM1K HK2 ABHD17C EVI5 STON2 DENND2D FHDC1 SH3BP5 RAPH1 CHPF SERPINE1 CFB CDON TMEM87B MGAT4A NCS1 RAP1A CHST14 LIPG IKBKE TICAM1 BAMBI TPGS2 NECTIN2 PRKAG2 HSD17B7 SLC17A5 CAPN1 SEMA3E GBP2 IFNGR2 SSH3 TLR2 BIRC3 TPM1 CXCL11 RALB ZC3H12C CYB5A TGFBR1 ITGB3 KDM1B ZDHHC1 FMNL2 MFSD6 SLC25A1 SC5D PRIM1 CORO2A NSDHL LSR PLAG1 SHROOM3 LXN TNFAIP3 RGS2 CXCL16 EHD4 PAM CPNE8 NMI DCXR GGCX PRKRA PLAU SLC49A4 LIF LGALS3BP RCL1 MPP1 IFIT3 LYN SMAP1 IFI44L IL24 IL10RB STARD4 SLC44A2 IFIH1 IFNAR2 CASP4 MAP3K20 SERPINE2 ADAM10 HSD17B4 PEX1 NEDD9 CXCL2 GABRE ANO10 LY6E CEBPD
Column: mmc4.xlsx-DE_pval_0_1_et_logFC_cutoff_0_6-Name
Caption: (MDA-MB-231 cell line (fold-change of 1.5 and adjusted p < 0.1) identified 148 genes (**Table S3**)  Table S3. Gene differently expressed between CD95 k.o. and wild-type TNBC cells (4T1 and MDA-MB-231 cells), related to Figure 1Genes shown with p < 0.1, logFC cutoff 0.6

Genes (97): PECAM1 RETN TNF KLK3 CD40LG IL11 ANGPT1 TNFRSF8 GDF15 LEP RLN2 CSF1 IL33R HAVCR2 FGF19 TFRC VEGFA GC RBP4 ENG IL32 MMP9 CSF3 CXCL12 BSG IL1A IL34 CXCL1 IL5 CST3 CXCL5 CXCL10 HGF MIF ICAM1 AGER IL1B CXCL9 TFF3 CXCL8 IL17A IL6 IL33 FLT3LG IGFBP3 IL27 DPP4 CSF2 IL15 VCAM1 LCN2 LIF ANGPT2 IL19 TDP1 MPO CFD FGF2 PF4 CRIPTO CCL20 FGF7 IL13 CCL2 CCL7 IL2 BDNF SPP1 IL22 CCL19 IGFBP2 IFNG IL4 IL31 SERPINE1 CD14 PLAUR SHBG TGFA IL3 ADIPOQ IL16 CRP IL24 CXCL11 CCL5 IL18 CHI3L1 PTX3 ANG C5 CCL17 CCL3 TNFSF13B IL1RN EGF IL10
Column: mmc5.xlsx-Data_Set-Name
Caption: cytokines upregulated in the Proteome Profiler Human XL Cytokine Array Kit in D and **Table S4**  Table S4. Cytokine expression in CD95 k.o. and wild-type TNBC cells, related to Figure 1The expression level of the indicated cytokines was quantified using Proteome Profiler Human XL Cytokine array (see STAR Methods session). For each experiment, membrane dots have been quantified by densitometry to calculate mean and SD of three experiments performed independently

Genes (75): CHI3L1 TNFRSF8 IL2 IL11 PTX3 RETN CXCL10 CSF3 IL17A CD14 TDP1 CCL3 IL10 CFD CXCL9 FGF2 IGFBP2 VEGFA CSF1 IL1A KLK3 CCL19 IL4 FLT3LG IL33R PF4 IL27 BSG CXCL11 TNFSF13B IL5 SHBG LCN2 IL34 CCL2 IL13 IL22 LIF CSF2 TFF3 IL1B DPP4 GC CCL5 TGFA CCL7 IL3 MIF PLAUR IL6 SPP1 CXCL12 RLN2 CCL17 IL31 EGF FGF7 ICAM1 PECAM1 MPO MMP9 CST3 CXCL5 RBP4 CRP FGF19 CXCL1 CD40LG BDNF IL15 IGFBP3 CCL20 IL18 GDF15 TFRC
Column: mmc5.xlsx-Data_Set-Alternative

Genes (211): IL13RA1 HELZ2 DCXR BMAL2 CHPT1 ZDHHC1 XDH BST2 SESN1 DIP2C GALNT7 PTPN9 DEPDC7 BMP7 EMP3 GBP3 ZC3H12A TNS4 GK TRIB2 RBPMS AGRN SLC14A1 CHM ZNFX1 SLFN12 IL10RB APBB1IP SLC49A4 SHROOM4 RALGAPA1 IFNGR2 NLRP10 PRSS22 REV3L STXBP6 MECOM GBP4 SC5D IFIT3 CCRL2 RNF31 PLA1A ABCC4 CREBBP IRF7 CXCL9 MTSS1 ZXDA CSF1 PON3 PRSS12 MSMP PARP12 TPRN MLST8 XAF1 NOS2 GDPD1 PTGS2 IL1A UNC13A PARP4 NT5DC2 SOD3 IFIT2 PFKFB4 CD14 RNASEL MID2 ENG ZBP1 SPNS2 TSPAN1 SAMHD1 UBXN2A PPFIA1 RUBCN APOOL ANKRD9 IL22RA1 IFIH1 HAVCR2 SLC12A7 PIGR STXBP5 SNX10 UCN2 MAGED1 ERAP1 LY6E BMAL1 CLEC2D IRF9 LCE1D RPS6KA2 AHNAK2 TAB3 TDRD7 P2RY2 SAMD9L DLG1 IFI44 STK38L AIM2 ANXA8 GCNT2 POLR2A CHST14 MSN MUSTN1 LGALS9 GPM6B CFB ESPN MFSD6 SP110 STING1 SPAG5 HS3ST1 STON2 TTLL4 SCD SP140 SLC10A3 PRIM1 LAS1L MX2 BST1 IRS1 PROCR FAXC CASP4 CTTNBP2NL PLCD1 TMEM229B CXCL11 RTP4 OPN3 TNNT2 RFESD ZFX ARG2 TMEM231 HERC6 SCARA3 TMEFF1 SP100 PAOX STRA6 USP20 ADGRA3 EPB41L4A IRGM FBXO32 PROM2 SLC39A6 ZXDB ZFP30 PRKRA UBALD1 RUFY1 LGALS3BP GBP7 RNF122 CXCL1 NSD1 LTK LRIG3 IKBKE CEP350 EPHX1 NMNAT2 RAP2C ALCAM KRAS ISG15 RAC3 PGF HHIP PAQR7 TGFBR1 LYN HACD1 CLDN3 LY6S SELP IBSP PIK3R3 SEC14L2 CAMKK2 HSPB6 MEX3B PLAC1 EHF TMEM50B IKZF2 TNFRSF21 OAS2 PPP1R26 CD37 OAS3 FLNA NECTIN2 SLC12A2 UBE2L6 LTF LMO1 GALNT3 NLGN2 HIVEP1
Column: mmc3.xlsx-DE_pval_0_05_et_logFC_cutoff_0-Name
Caption: 2021 TNBC cells. Interestingly, the loss of CD95 in human (Table S1) and mouse (**Table S2**)  Table S2. Gene differently expressed between CD95 k.o. and wild-type 4T1 cells, related to Figure 1Genes shown with p < 0.05, logFC cutoff 0.8

Paper: PMC8666665
